Paper: PMC7040416
Gene lists read by software from the paper's tables and supplementary files (Rummagene). Names were converted to human gene symbols, whatever the organism studied; row order is not kept.

Column: MI2020-3153186.nxml--Unnamed_0
Genes (7): IL6, GAPDH, IL10, SETD2, IL1B, MMP9, VEGFA
